Paper: PMC5026059
Source: Rummagene, which extracts columns of genes from supplementary tables. Genes are given as human symbols even where the study used another organism, and not in the table's order.

Column: GBB-15-669-s004.docx-0-Gene
Caption: Appendix S1: Methods  Click here for additional data file
Genes (145): ACTRT3, ALS2CL, ARL14, ATRIP, B3GALNT1, BCHE, C3orf18, C3orf80, CACNA2D2, CAMP, CCDC12, CCDC51, CCNL1, CCR1, CCR2, CCR3, CCR5, CCR9, CCRL2, CDC25A, CDCP1, CISH, CLDN11, COL7A1, CRIPTO, CSPG5, CXCR6, CYB561D2, DHX30, DOCK3, EIF5A2, ELP6, EPHA3, EPHA6, ETFA, FBXW12, FNDC3B, FYCO1, GBE1, GFM1, GNAI2, GNAT1, GOLIM4, GPR160, HEMK1, HYAL1, HYAL2, HYAL3, IFRD2, IFT80, IL12A, IQCJ, IQCJ-SCHIP1, ISL2, KCNAB1, KIF9, KLHL18, KPNA4, LARS2, LEKR1, LIMD1, LRP1B, LRRC2, LRRC31, LRRC34, LRRIQ4, LSMEM2, LTF, LXN, LZTFL1, MAP4, MAPKAPK3, MECOM, MFSD1, MLF1, MYL3, MYNN, NBEAL2, NMD3, NME6, NPRL2, OTOL1, PDCD10, PFKFB4, PHC3, PLD1, PLXNB1, PPM1L, PRKCI, PRSS50, PSTPIP1, PTH1R, PTPN23, PTX3, RARRES1, RASSF1, RBM5, RBM6, RCN2, RPL22L1, RSRC1, RTP3, SACM1L, SAMD7, SCAP, SCAPER, SCHIP1, SEC62, SEMA3B, SEMA3F, SERPINI1, SERPINI2, SETD2, SHISA5, SHOX2, SI, SKIL, SLC2A2, SLC38A3, SLC6A20, SLC7A14, SLITRK3, SMARCC1, SMC4, SPINK8, SPTSSB, SSR3, TIPARP, TMA7, TMEM115, TMEM158, TMEM212, TMEM266, TMIE, TNIK, TREX1, TRIM59, TUSC2, UCN2, VEPH1, WDR49, XCR1, ZBBX, ZMYND10, ZNF589
